Gene lists read by software from the paper's tables and supplementary files (Rummagene). Names were converted to human gene symbols, whatever the organism studied; row order is not kept.

Genes (55): RNF24 RAB5A AP1M1 CBR4 ARID1A FIGLA ATL3 CD164L2 ABTB3 NOD2 CASP4 GPANK1 BIN1 GTPBP8 OR51F1 SNN MCM2 ITFG1 IL36B SLC2A13 LOC728392 NCOA5 SAP30 SNAPC2 NFIC SGMS1 SCML2 SPZ1 CLPSL1 FHIP2A PPM1M KAT6A STAT2 NECTIN4 CALHM5 RUSF1 ADGRG2 SEC24B BEX4 TAS1R1 RILP CX3CL1 NIF3L1 GFM2 APOA5 SCAF1 BNIP1 C4orf33 ARHGAP19 CCDC73 IL38 FRYL SH3TC2 SNX31 C15orf40
Column: mbio.01698-22-s0002.xlsx-Table_S2-Unnamed_1

Genes (56): ZHX2 ZNF501 PDE4A REX1BD TOR1A BLOC1S4 LRTM2 DISP1 LNPK BAX CD63 LTA4H DAPL1 PMAIP1 DRC10 TMEM52 C19orf53 SLC27A2 CFAP221 SLC30A7 GPR149 NSUN3 ZNF566 LRP3 PTPRR SPCS3 ZNF823 MSH6 CLDN18 PSMD12 ZNF350 UBE3D PICALM DET1 MIGA1 PHOSPHO2 LCE2C TFDP3 RAB10 DPYS DYNC1H1 NFKBID CRB3 STAMBP ADAM10 SGMS1 PPP1R13L PDE6G DPM3 LUZP1 SH3D19 ARHGEF9 PRCP HS2ST1 TMEM71 CAP1
Column: mbio.01698-22-s0003.xlsx-Table_S3-Unnamed_1

Genes (81): ZFHX3 IL33R NIT1 VKORC1L1 SLC22A14 OR1C1 ENDOD1 BRCC3 RAP2C SEPTIN12 OR6N1 EMP3 IFT54 NTSR2 AGER CCDC87 SHTN1 MRPS5 OR13G1 GMEB1 OCRL TRMT61A TMEM107 GTSF1 THSD4 HRH4 PTBP1 RBL1 MMP9 RTL1 C1RL TMEM62 GARIN6 MRPS31 GDA SLC2A2 SRXN1 UNC50 UBAC2 STAT2 EHBP1 OR2T4 SERPINA12 NPY1R RAB2B STAT1 HIVEP3 SGMS1 KCNJ1 EFHC2 OR5V1 CEP350 EIF2AK2 PRCC TENT4A FXYD2 USP28 NCOA7 AP2S1 PGK1 UBAC1 RABIF TLX3 SLC9A7 C11orf24 LRP12 PREX2 XIRP1 HDAC6 CLBA1 OR2F1 CCR7 PCF11 ATL3 BAX MYO10 LAT2 ASB7 CASP8AP2 C3orf22 TPM3
Column: mbio.01698-22-s0001.xlsx-Table_S1-Unnamed_1

Paper: PMC9765692
